Paper: PMC4470339
Source: Rummagene, which extracts columns of genes from supplementary tables. Genes are given as human symbols even where the study used another organism, and not in the table's order.

Column: 12864_2015_1688_MOESM8_ESM.xls-APC_core-Name
Genes (6): ANAPC10, ANAPC11, ANAPC5, APC2, CDC16, CDC23

Column: 12864_2015_1688_MOESM6_ESM.xls-MCM-Name
Genes (8): MCM10, MCM2, MCM3, MCM4, MCM5, MCM6, MCM8, MCM9

Column: 12864_2015_1688_MOESM6_ESM.xls-ORC-Name
Genes (5): ORC2, ORC3, ORC4, ORC5, ORC6

Column: 12864_2015_1688_MOESM4_ESM.xls-Other_skeleton-Name
Genes (7): ATM, MEI1, MLH3, RAD50, SMC2, SMC3, TOP3A
